Gene lists read by software from the paper's tables and supplementary files (Rummagene). Names were converted to human gene symbols, whatever the organism studied; row order is not kept.

Genes (24): BAG6, F10, F7, CENPX, F3, F8, ACKR2, UBA7, F11, ARHGEF15, USE1, ATP5PF, PRB3, WHR1, ELSPBP1, MAB21L3, CLIC1, F2, MSH5, F5, C6orf47, GPANK1, F12, F9
Column: ijbsv21p6674s2.pdf-1-D4

Genes (6): F5, F7, F10, F8, ATP5PF, F9
Column: ijbsv21p6674s2.pdf-6-F4

Genes (10): LOXL2, ADRB2, BMAL2, CCN5, GAPDH, NRP1, E2F2, ETV4, THRB, PER3
Column: ijbsv21p6674s2.pdf-7-Gene_name

Genes (35): HOXA5, AFF3, ZFP3, ZBTB7C, DACH1, TEAD4, TCF21, TEF, ETV4, NR5A2, ZBTB7B, ZNF704, ZNF575, ZNF91, MYC, KLF4, WT1, RFX6, GRHL1, MIER3, TWIST1, BMAL2, SPIB, FOSL1, FOXQ1, ISX, NKX2-3, ZNF415, ZIC2, TFCP2L1, MSX2, NEUROD1, NR3C2, NFE2L3, THRB
Column: ijbsv21p6674s2.pdf-8-Unnamed_0; ijbsv21p6674s2.pdf-8-Unnamed_2

Genes (605): SLC22A23, ACSM3, VSTM2A, IGF2BP3, MGP, NAP1L2, GDPD3, MALL, CDHR5, DNASE1L3, SRPX2, ANPEP, FAM3D, VAV3, NDRG2, SLC6A6, COL11A1, GDPD2, TCN1, NXPE1, CEL, MAOA, CRACD, FXYD3, PNLIPRP2, HILPDA, ULK3, ENC1, LRRC19, XCL1, TIMP1, CAPN9, CNGA1, ASPA, MYC, CCDC85B, CAPN5, COBL, CSE1L, ADAMTS2, HAPLN1, PHYKPL, PPP1R36, MMP28, HPGD, CA2, TMEM61, WT1, CDC25B, PHLPP2, B3GNT8, CXCL8, TPSAB1, TRIB3, DPP10, P2RY1, FOXQ1, IL1R2, DHRS9, SCIN, LRP8, SLC51B, SEMA6A, SPINK4, PYY, HMCN1, CXCL3, CKAP2L, TFCP2L1, SLC7A11, ETHE1, LRRC31, ANK3, FUCA1, ABCC3, SLC9A2, MMP3, ITPKA, THBD, REG3A, NEUROD1, CEMIP, FOSL1, ERLN, RAPGEFL1, OSBPL3, SEMA6D, CDC45, MIER3, FRZB, PMAIP1, C19orf33, FABP6, MT1M, TEF, CA4, SFRP2, CTHRC1, MCAM, NMU, CCNB1, FABP4, INHBA, C3orf80, ASB9, ENDOD1, AMN, SYT17, BTNL3, ANXA6, HSD11B1, NUF2, CXCL5, PXMP2, ZBTB7B, DISP2, BMP5, TPH1, NEU4, FGFR3, GBA3, GPER1, SCGB2A1, TMEM220, ADAMTS12, SST, CHI3L1, CXCL6, NXPE4, VGLL3, TRIP13, DUSP4, B3GALT5, GPT2, RGS16, RMDN2, SCGN, ADH1A, C16orf89, VIPR1, SLITRK6, FBN1, MTMR11, SCARA5, FOLR2, CKB, TPM2, IFITM3, STC1, LOXL2, AKR1B10, ACAA2, PDPN, PKIB, TST, SI, SELENBP1, CLEC10A, AKAP5, ZIC2, ABCB1, TPSG1, HEPACAM2, COL8A1, EPHA10, RRM2, EYA2, PTGER4, NBEAL1, HSBP1L1, SLC16A9, PAQR8, EPHX4, AKAP7, MT1E, HMGCS2, UGDH, CTSG, SH3RF2, STMN2, LCN2, PMEPA1, CLDN1, CLDN23, SMPDL3A, ACAA1, F2RL2, SPINK2, CCDC68, PLCD3, SCD, AGR3, KIF23, MATN2, ATP8A1, SOSTDC1, C3, GPM6B, CEACAM1, CD177, HSD11B2, PIGZ, PDGFD, SERPINE1, SECTM1, GAL3ST1, BCHE, EDIL3, ANXA3, CCL5, WDR72, ADH6, TMEM72, ZBTB7C, DSC2, NR3C2, PPARGC1A, IGF1, FABP1, PPP1R9A, ADH1C, SPP1, CDH5, ERCC6L, EPB41L3, CA1, PTGDR, ACSF2, ACADS, RUNDC3B, EDN3, AMPD1, ENTREP2, ARL14, CXCL11, DMBT1, AQP11, LIAT1, CES3, TEX11, AFF3, LAYN, CBX2, FAM3B, S100A2, TAGLN, GCNT2, TSPAN7, NLRP2, FGFR2, BAG2, CHP2, RGS4, APBA1, NKX2-3, COLEC12, MOGAT2, CFD, CA7, SLCO4A1, RETNLB, IL1RN, DQX1, ISX, CEP55, CLCA4, ATAD2, GGT6, RRP12, SPIB, TRAK2, PAPSS2, MET, GRHL1, CDC6, LDLRAD3, PSAT1, PLAC8, DACH1, PAQR5, CPA6, SLC4A4, SYTL2, SLC25A34, KRT23, CCL19, BGN, CYP4F12, CLDN2, SLC39A10, KRT6B, TCEA3, SNX24, SLC26A2, TLE2, EDNRA, DGAT2, AREG, SPNS2, LEAP2, SPON1, TNFRSF12A, PRAC1, ADH1B, APPL2, C1orf115, AHNAK2, C7, TNFRSF17, GREM2, MFAP4, C2CD4A, CCND1, IGSF9, TIMP3, MMP7, SLC28A2, BRINP3, SLC22A5, LIFR, UGT2B15, INSL5, LAMA1, ADTRP, KCNK5, MNDA, GCG, DNAI4, F13A1, STAP2, BEST4, PEX11A, CNNM4, THBS2, VILL, PTPRR, TRPM4, ABI3BP, KLK15, UGT2A3, MME, PLA2G2A, ATP11A, MMP12, SLC17A4, GAS1, AMT, ANXA13, SLC17A9, AIFM3, CLCA1, ZNF575, PLCE1, AKAP19, MFAP2, ANLN, PCSK9, RGS5, SCN7A, TRPM6, IFITM1, SGK1, GUCA2B, ZNF704, ABCA5, MMP10, NMB, RPS6KA6, DUSP14, ARHGAP44, SLCO1B3, TPSB2, AQP8, SSTR1, ETV4, SLC51A, CD160, S100P, SPINK5, TPX2, CCN4, CPNE1, RFX6, PPM1H, PAQR4, TEAD4, CXCL2, CXCL12, CWH43, OGN, SLC36A1, ZFP3, CYP4X1, SMIM14, HOMER1, FCER1A, TWIST1, ZG16, SULF1, ECT2, CCL2, SLC7A5, LYPD8, CA12, IRAK2, SOWAHA, KLF4, TMED6, SLC41A2, CLDN8, MYO15B, ALPI, CDCA5, NAAA, ADAMDEC1, GRAMD1C, PBLD, RHBDL2, MYO1A, SHCBP1, PLCD1, SLC30A10, ADRB1, NR5A2, GZMB, REG1A, CEACAM7, CCNO, TP53INP2, USP2, MTHFD2, ADORA3, KLK10, TCF21, DUSP2, RALGPS1, TESC, TLCD2, EFHC2, P2RX4, KLHL5, SMOX, CNTN3, COL10A1, TMEM158, MMP1, NME1, MT1F, CDH19, TNS4, PLAU, HRCT1, PDE9A, UGT2B17, GALNT12, FRMD3, GLIPR2, EXPH5, SCNN1B, GRIN2D, DPEP1, BIRC5, PADI2, TMEM171, CDH3, RCAN2, TTLL6, RAVER2, MYOT, ULBP2, S100A11, HSD17B2, RIPK2, CPA3, THRB, BMAL2, SAMD13, CPM, CGREF1, MS4A12, KRT80, PLP1, TRIM29, AHCYL2, CD163L1, ZNF91, TDP2, CDK1, CIPC, PROM2, ABCA8, SEMA4G, GHR, IL1A, HDAC9, LGALS2, CLMN, NEURL1B, IGFBP5, UBE2S, GLDN, PRSS33, BYSL, SERPINB5, CDKN2B, TMEM100, DIAPH3, ABCG2, CMBL, TGFBI, CHGB, NOX4, CHST5, PLCL2, ITLN1, CNTN4, LDHD, SLC26A3, PPP2R3A, HOXA5, HHLA2, PCK1, PDK4, CHGA, ST6GALNAC6, LY6E, DHRS11, TRHDE, TMT1A, LRRC75A, DENND2A, NFE2L3, ZNF415, LTBP4, SLC6A20, GPA33, WNT2, GPR15LG, MB, SYT13, SCN9A, HHIP, AJUBA, CD248, SLC35D1, KRT20, EGFL6, ADAM28, ANO5, PRIMA1, STAB1, EREG, DUOXA2, ENTPD5, FCGBP, APOBR, PLAAT2, CXCL1, PHLDA1, TUBAL3, MEP1A, VSIG2, SULT1A2, GDF15, FFAR4, FMO5, FAP, PRKACB, COXFA4L3, CDC14A, UBE2C, CLIC5, C11orf86, TRIM36, KIF14, SPMIP4, ACVR1C, ANGPTL1, BEST2, AZGP1, NEGR1, PAG1, PRDX6, TACSTD2, SLC13A2, MSX2, GLOD5, SCUBE2, ADAM12, REG1B, CES2, COL5A2, HPGDS, SLC39A5, OSBPL1A, MAMDC2, SULT1A1, RGS13, EPHX2, KLRB1, CAPN13, RHOU, COL12A1, NAT2, BTNL8
Column: ijbsv21p6674s3.csv--The_differential_expression_genes_DEGs_overlapped_in_three_datasets_GSE4183_GSE20916_and_TCGA-COAD

Genes (78): THBD, MMP2, SERPINH1, COL7A1, ADAMTS12, ZNF469, PXDN, COL6A3, CD248, ANTXR1, CPZ, DKK3, COL4A1, WNT5A, GJA1, CCN4, FN1, VASN, FBN1, COL12A1, SGIP1, COL4A2, FAP, STC1, SULF1, MCAM, KIAA1755, NNMT, S1PR3, AEBP1, LBH, ADAM12, CHN1, FSTL3, LOX, VIM, CDH11, TNC, TGFB3, SPRED3, C1QTNF6, EHD3, EVC, PCDH17, COL8A1, PDGFRB, CDH13, TNFAIP6, ZSWIM4, SPON2, PCOLCE, SPHK1, SYDE1, ENG, COL5A1, LUM, NID1, ANGPTL2, COL8A2, HTRA3, P4HA3, HTRA1, ISLR, HLX, COL11A1, BGN, VEGFC, CDH5, COL15A1, SORCS2, C1R, SH3RF3, IGFBP7, RCN3, FSTL1, RAB34, KIRREL1, NID2
Column: ijbsv21p6674s5.csv--Differential_analysis_of_RNA-Seq_data_in_HCT116-ETV4_cells_combined_with_correlation_analysis_of_LOXL2; ijbsv21p6674s5.csv--Unnamed_1

Paper: PMC12631116
